Paper: PMC12511347
Gene lists read by software from the paper's tables and supplementary files (Rummagene). Names were converted to human gene symbols, whatever the organism studied; row order is not kept.

Column: 41598_2025_Article_21575.nxml-Table_1-Antibody
Genes (19): ANPEP, CD14, CD24, CD274, CD44, CD63, CD81, CD82, CD9, CEACAM8, CTLA4, GYPA, ITGA2B, ITGB3, L1CAM, MRC1, MUC1, SEMA4D, THY1

Column: 41598_2025_21575_MOESM6_ESM.xlsx-Sheet1-sEV
Genes (6): ANPEP, CD14, CD44, CD63, CD9, ITGA2B
